Paper: PMC4465242
Gene lists read by software from the paper's tables and supplementary files (Rummagene). Names were converted to human gene symbols, whatever the organism studied; row order is not kept.

Column: v1.xml-Table_I-Gene_symbol
Genes (88): AKAP14, BBIP1, BBS1, BBS2, BBS4, BBS5, BBS7, BBS9, CCDC39, CCDC40, CFAP221, DNAAF1, DNAAF11, DNAAF2, DNAAF3, DNAAF4, DNAAF5, DNAH11, DNAH12, DNAH3, DNAH5, DNAH6, DNAH9, DNAI1, DNAI2, DNAI3, DNAI4, DNAL1, DNALI1, DRC1, DYNC2H1, DYNC2LI1, EZR, FOXJ1, HYDIN, IFT122, IFT140, IFT172, IFT20, IFT22, IFT38, IFT46, IFT52, IFT54, IFT56, IFT57, IFT80, IFT81, IFT88, KIF3A, KIF3B, MCIDAS, MKKS, MYB, NME8, NOS3, NPHP1, ODAD1, ODAD2, ODF2, OFD1, PGR, PRKG1, RFX3, RPGR, RSPH1, RSPH3, RSPH4A, RSPH9, SCNN1A, SPAG1, SPAG16, SPAG17, SPAG6, SRF, TAS2R38, TAS2R4, TAS2R43, TAS2R46, TEKT1, TMEM67, TTC21B, TTC8, TUBA1A, TUBB4B, WDR19, WDR35, ZMYND10
